Source: Rummagene, which extracts columns of genes from supplementary tables. Genes are given as human symbols even where the study used another organism, and not in the table's order.

Genes (13): GSTM5, HOXC11, KCNT2, L1CAM, POLA2, PPP2R3B, RAP1B, RASA3, RBP2, RIT1, TLN2, ZCRB1, ZHX3
Column: 41540_2019_90_MOESM4_ESM.xlsx-CRC_GeneSets-Unnamed_842
Caption: of the data, the clusters of co-expression (subsequently referred to as modules, Supplemental Table **2**)  Supplemental Table 2

Genes (11): GSTT1, KCTD10, L3HYPDH, POLD1, PPP4R4, RARS2, RCN1, RMND5A, TLR3, ZDHHC3, ZMYND8
Column: 41540_2019_90_MOESM4_ESM.xlsx-CRC_GeneSets-Unnamed_843
Caption: of the data, the clusters of co-expression (subsequently referred to as modules, Supplemental Table **2**)  Supplemental Table 2

Genes (12): GSTT4, HPS6, KCTD12, LAMA2, POLD4, RASL10A, RASSF3, REEP1, RNF149, TM4SF1, ZG16B, ZNF74
Column: 41540_2019_90_MOESM4_ESM.xlsx-CRC_GeneSets-Unnamed_844
Caption: of the data, the clusters of co-expression (subsequently referred to as modules, Supplemental Table **2**)  Supplemental Table 2

Genes (13): GSX1, HPSE2, LAMA4, POGLUT2, POLE, PRB3, RAX2, RBM17, REPS2, RNF212, TM4SF4, ZMYND15, ZNF217
Column: 41540_2019_90_MOESM4_ESM.xlsx-CRC_GeneSets-Unnamed_845
Caption: of the data, the clusters of co-expression (subsequently referred to as modules, Supplemental Table **2**)  Supplemental Table 2

Genes (13): GSX2, HPX, KDR, LAMB1, POLR2C, PRDM7, RBBP8NL, RBM19, RETREG1, RNPC3, TM4SF20, ZNF233, ZNF575
Column: 41540_2019_90_MOESM4_ESM.xlsx-CRC_GeneSets-Unnamed_846
Caption: of the data, the clusters of co-expression (subsequently referred to as modules, Supplemental Table **2**)  Supplemental Table 2

Genes (9): GTF2A1L, KERA, LAMB2, POLR2E, PRDM11, RDH14, RFLNA, RORB, TMC4
Column: 41540_2019_90_MOESM4_ESM.xlsx-CRC_GeneSets-Unnamed_847
Caption: of the data, the clusters of co-expression (subsequently referred to as modules, Supplemental Table **2**)  Supplemental Table 2

Genes (12): GTPBP2, HRCT1, KIAA0408, LAMC1, POLR2G, PRDM12, RECQL, REG3G, RGMB, RPA4, TMC5, ZNF322
Column: 41540_2019_90_MOESM4_ESM.xlsx-CRC_GeneSets-Unnamed_848
Caption: of the data, the clusters of co-expression (subsequently referred to as modules, Supplemental Table **2**)  Supplemental Table 2

Genes (11): CDC50A, GTSF1, HRG, KIAA0930, LAMP5, POLR2I, PRDM16, REL, REM1, RHOBTB3, ZNF503
Column: 41540_2019_90_MOESM4_ESM.xlsx-CRC_GeneSets-Unnamed_849
Caption: of the data, the clusters of co-expression (subsequently referred to as modules, Supplemental Table **2**)  Supplemental Table 2

Genes (11): CDC50B, HRH3, LARP6, MINAR1, POLR3K, PRH2, REPS1, RFX2, RHOU, RPL35A, ZNF514
Column: 41540_2019_90_MOESM4_ESM.xlsx-CRC_GeneSets-Unnamed_850
Caption: of the data, the clusters of co-expression (subsequently referred to as modules, Supplemental Table **2**)  Supplemental Table 2

Genes (10): KIAA1217, LATS2, POLRMT, PRKCE, REV1, RGL4, RIIAD1, RPRD2, TMEM45B, ZNF563
Column: 41540_2019_90_MOESM4_ESM.xlsx-CRC_GeneSets-Unnamed_851
Caption: of the data, the clusters of co-expression (subsequently referred to as modules, Supplemental Table **2**)  Supplemental Table 2

Genes (10): GYPA, HS1BP3, KIAA1755, LAYN, POP4, RFC5, RGS9, RIPPLY3, TMEM50B, ZNF608
Column: 41540_2019_90_MOESM4_ESM.xlsx-CRC_GeneSets-Unnamed_852
Caption: of the data, the clusters of co-expression (subsequently referred to as modules, Supplemental Table **2**)  Supplemental Table 2

Genes (11): GYPB, HS3ST4, KIF3C, LBH, PORCN, PROP1, RFPL1, RGS11, RMDN2, TMEM54, ZNF703
Column: 41540_2019_90_MOESM4_ESM.xlsx-CRC_GeneSets-Unnamed_853
Caption: of the data, the clusters of co-expression (subsequently referred to as modules, Supplemental Table **2**)  Supplemental Table 2

Genes (11): GYS1, HS6ST3, KIF7, LCA5, POU4F1, PRR4, RGS14, RHNO1, RNF43, TMEM61, ZNF711
Column: 41540_2019_90_MOESM4_ESM.xlsx-CRC_GeneSets-Unnamed_854
Caption: of the data, the clusters of co-expression (subsequently referred to as modules, Supplemental Table **2**)  Supplemental Table 2

Genes (12): GYS2, HSD3B2, KIF26A, LDB2, PPAN, PRR29, RHAG, RIC8B, RNF44, RPS24, TMEM92, ZNF713
Column: 41540_2019_90_MOESM4_ESM.xlsx-CRC_GeneSets-Unnamed_855
Caption: of the data, the clusters of co-expression (subsequently referred to as modules, Supplemental Table **2**)  Supplemental Table 2

Genes (9): HABP2, HSF2BP, KIF26B, LDOC1, PRSS35, RHBG, RIF1, RNF103, TMEM220
Column: 41540_2019_90_MOESM4_ESM.xlsx-CRC_GeneSets-Unnamed_856
Caption: of the data, the clusters of co-expression (subsequently referred to as modules, Supplemental Table **2**)  Supplemental Table 2

Genes (12): HAL, HSF4, KIFC3, LEF1, PGAP4, PPDPF, PRSS50, RHOV, RITA1, RNF114, RSRC2, ZNF827
Column: 41540_2019_90_MOESM4_ESM.xlsx-CRC_GeneSets-Unnamed_857
Caption: of the data, the clusters of co-expression (subsequently referred to as modules, Supplemental Table **2**)  Supplemental Table 2

Genes (11): HAO1, HSF5, KIR2DL4, PPFIA1, PSCA, RHPN1, RMND1, RNF182, RSRP1, TMEM254, ZNFX1
Column: 41540_2019_90_MOESM4_ESM.xlsx-CRC_GeneSets-Unnamed_858
Caption: of the data, the clusters of co-expression (subsequently referred to as modules, Supplemental Table **2**)  Supplemental Table 2

Genes (9): HAO2, KIRREL1, LGALS1, PPFIA3, RIBC2, RNASEH1, RNLS, RUFY2, TMEM263
Column: 41540_2019_90_MOESM4_ESM.xlsx-CRC_GeneSets-Unnamed_859
Caption: of the data, the clusters of co-expression (subsequently referred to as modules, Supplemental Table **2**)  Supplemental Table 2

Genes (12): HAP1, HSPB6, KL, LGI1, PPME1, PSPN, RIPPLY2, RNF7, ROCK2, RUFY3, TMPRSS2, ZNRF3
Column: 41540_2019_90_MOESM4_ESM.xlsx-CRC_GeneSets-Unnamed_860
Caption: of the data, the clusters of co-expression (subsequently referred to as modules, Supplemental Table **2**)  Supplemental Table 2

Genes (10): HTN1, KLC1, LGI2, PPP1CA, PTGER1, RND1, RNF13, ROMO1, TMPRSS3, ZP2
Column: 41540_2019_90_MOESM4_ESM.xlsx-CRC_GeneSets-Unnamed_861
Caption: of the data, the clusters of co-expression (subsequently referred to as modules, Supplemental Table **2**)  Supplemental Table 2

Genes (12): HAUS5, HTR1B, KLF2, LHFPL6, PPP1R9B, PTGER3, RNF2, RNF34, RPN2, RYBP, TMPRSS4, ZSWIM1
Column: 41540_2019_90_MOESM4_ESM.xlsx-CRC_GeneSets-Unnamed_862
Caption: of the data, the clusters of co-expression (subsequently referred to as modules, Supplemental Table **2**)  Supplemental Table 2

Genes (10): HTR1D, KLF8, LHX6, PPP1R14B, PTH1R, RNF25, RNF41, RPRD1B, S100PBP, ZSWIM3
Column: 41540_2019_90_MOESM4_ESM.xlsx-CRC_GeneSets-Unnamed_863
Caption: of the data, the clusters of co-expression (subsequently referred to as modules, Supplemental Table **2**)  Supplemental Table 2

Genes (9): HTR1F, KLF9, LIFR, PPP2R1A, PTMS, RPS6KA6, SACM1L, TNFAIP8, ZSWIM5
Column: 41540_2019_90_MOESM4_ESM.xlsx-CRC_GeneSets-Unnamed_864
Caption: of the data, the clusters of co-expression (subsequently referred to as modules, Supplemental Table **2**)  Supplemental Table 2

Genes (9): HTR2C, KLF12, LIMCH1, PPP2R1B, PTPN12, RNF168, RNF183, RPS21, SAFB2
Column: 41540_2019_90_MOESM4_ESM.xlsx-CRC_GeneSets-Unnamed_865
Caption: of the data, the clusters of co-expression (subsequently referred to as modules, Supplemental Table **2**)  Supplemental Table 2

Genes (10): HCN1, HTR3A, KLHDC8A, PPP4C, PYDC1, RNGTT, ROM1, RPS28, SAMD4B, TNFRSF11A
Column: 41540_2019_90_MOESM4_ESM.xlsx-CRC_GeneSets-Unnamed_866
Caption: of the data, the clusters of co-expression (subsequently referred to as modules, Supplemental Table **2**)  Supplemental Table 2

Genes (10): HCRTR2, HTR3B, KLHDC8B, LIMS2, PPP5C, RAB3A, RPAP3, RPL3L, RTF2, TNFRSF11B
Column: 41540_2019_90_MOESM4_ESM.xlsx-CRC_GeneSets-Unnamed_867
Caption: of the data, the clusters of co-expression (subsequently referred to as modules, Supplemental Table **2**)  Supplemental Table 2

Genes (7): HDAC6, HTR4, KLHL5, PPP6R3, RAB24, RPE, RTKN
Column: 41540_2019_90_MOESM4_ESM.xlsx-CRC_GeneSets-Unnamed_868
Caption: of the data, the clusters of co-expression (subsequently referred to as modules, Supplemental Table **2**)  Supplemental Table 2

Genes (7): HDAC10, HYDIN, KLRF1, RAB27B, RRAD, RUBCNL, SBF2
Column: 41540_2019_90_MOESM4_ESM.xlsx-CRC_GeneSets-Unnamed_869
Caption: of the data, the clusters of co-expression (subsequently referred to as modules, Supplemental Table **2**)  Supplemental Table 2

Genes (7): HDC, KRABD3, PRAMEF12, RPF2, RUNDC3B, SCAF8, TNFRSF21
Column: 41540_2019_90_MOESM4_ESM.xlsx-CRC_GeneSets-Unnamed_870
Caption: of the data, the clusters of co-expression (subsequently referred to as modules, Supplemental Table **2**)  Supplemental Table 2

Genes (10): HDGFL1, HYPK, KRT222, PRDX2, RABEP1, RPL22, RS1, SAMD10, SCAI, TNFSF9
Column: 41540_2019_90_MOESM4_ESM.xlsx-CRC_GeneSets-Unnamed_871
Caption: of the data, the clusters of co-expression (subsequently referred to as modules, Supplemental Table **2**)  Supplemental Table 2

Genes (8): HDX, IDI2, L1CAM, PRKACA, RAC3, RPLP0, SAMD13, TNIK
Column: 41540_2019_90_MOESM4_ESM.xlsx-CRC_GeneSets-Unnamed_872
Caption: of the data, the clusters of co-expression (subsequently referred to as modules, Supplemental Table **2**)  Supplemental Table 2

Genes (8): HEATR4, L3HYPDH, PRKCSH, RANBP17, RPP30, RSPO1, SATB1, TNK2
Column: 41540_2019_90_MOESM4_ESM.xlsx-CRC_GeneSets-Unnamed_873
Caption: of the data, the clusters of co-expression (subsequently referred to as modules, Supplemental Table **2**)  Supplemental Table 2

Genes (9): HEATR9, IDO2, LAMA2, PRKD2, RAPSN, RPP38, RTN4RL1, SATB2, TNNI3
Column: 41540_2019_90_MOESM4_ESM.xlsx-CRC_GeneSets-Unnamed_874
Caption: of the data, the clusters of co-expression (subsequently referred to as modules, Supplemental Table **2**)  Supplemental Table 2

Genes (9): CCDC80, HECTD3, IFI27L1, LAMA4, PRMT1, RASA3, RTP5, SCD5, TNNT1
Column: 41540_2019_90_MOESM4_ESM.xlsx-CRC_GeneSets-Unnamed_875
Caption: of the data, the clusters of co-expression (subsequently referred to as modules, Supplemental Table **2**)  Supplemental Table 2

Genes (9): HECW1, IFITM10, LAMB1, PRMT3, RPS26, RWDD3, SBK1, SCN11A, TOX
Column: 41540_2019_90_MOESM4_ESM.xlsx-CRC_GeneSets-Unnamed_876
Caption: of the data, the clusters of co-expression (subsequently referred to as modules, Supplemental Table **2**)  Supplemental Table 2

Genes (10): HEMGN, IFNA1, LAMB2, PRMT7, RASSF3, RREB1, RYR1, SCAND1, SCRN3, TP53I3
Column: 41540_2019_90_MOESM4_ESM.xlsx-CRC_GeneSets-Unnamed_877
Caption: of the data, the clusters of co-expression (subsequently referred to as modules, Supplemental Table **2**)  Supplemental Table 2

Genes (9): IFNA5, LAMC1, LIX1L, PRPF19, RASSF9, RRM2, S1PR4, SCG3, TP53INP1
Column: 41540_2019_90_MOESM4_ESM.xlsx-CRC_GeneSets-Unnamed_878
Caption: of the data, the clusters of co-expression (subsequently referred to as modules, Supplemental Table **2**)  Supplemental Table 2

Genes (10): IFNA7, LAMP5, LMCD1, PRPF31, RAX2, RRN3, S100A5, SCML4, SEC22A, TPH1
Column: 41540_2019_90_MOESM4_ESM.xlsx-CRC_GeneSets-Unnamed_879
Caption: of the data, the clusters of co-expression (subsequently referred to as modules, Supplemental Table **2**)  Supplemental Table 2

Genes (9): HERC3, LARP6, LMO2, PRR7, RBBP8NL, S100A7, SCNN1B, SENP6, TPK1
Column: 41540_2019_90_MOESM4_ESM.xlsx-CRC_GeneSets-Unnamed_880
Caption: of the data, the clusters of co-expression (subsequently referred to as modules, Supplemental Table **2**)  Supplemental Table 2

Genes (11): HES5, IFNA14, LAT2, LMO3, PRR14, RBP5, RRP1, S100A7A, SDC4, SENP7, TPSG1
Column: 41540_2019_90_MOESM4_ESM.xlsx-CRC_GeneSets-Unnamed_881
Caption: of the data, the clusters of co-expression (subsequently referred to as modules, Supplemental Table **2**)  Supplemental Table 2

Genes (9): HEXD, IFNA21, LATS2, LMO4, PRR30, RRP1B, SARDH, SEC16B, TRAF3IP2
Column: 41540_2019_90_MOESM4_ESM.xlsx-CRC_GeneSets-Unnamed_882
Caption: of the data, the clusters of co-expression (subsequently referred to as modules, Supplemental Table **2**)  Supplemental Table 2

Genes (11): HHATL, IFNL2, LAYN, LMOD1, PRRC2A, REG3G, RRP12, SCAMP1, SEC63, SERAC1, TRAK1
Column: 41540_2019_90_MOESM4_ESM.xlsx-CRC_GeneSets-Unnamed_883
Caption: of the data, the clusters of co-expression (subsequently referred to as modules, Supplemental Table **2**)  Supplemental Table 2

Genes (9): HHLA1, IFNW1, LBH, PRRG2, REM1, RSF1, SEL1L3, SESTD1, TRIM7
Column: 41540_2019_90_MOESM4_ESM.xlsx-CRC_GeneSets-Unnamed_884
Caption: of the data, the clusters of co-expression (subsequently referred to as modules, Supplemental Table **2**)  Supplemental Table 2

Genes (9): IGDCC3, LCA5, PRSS33, RFX2, RTKN2, SCGB3A1, SELENBP1, SETDB1, TRIM8
Column: 41540_2019_90_MOESM4_ESM.xlsx-CRC_GeneSets-Unnamed_885
Caption: of the data, the clusters of co-expression (subsequently referred to as modules, Supplemental Table **2**)  Supplemental Table 2

Genes (10): HIF3A, IGF2BP1, LDB2, PRUNE1, RGL4, RTN4IP1, SCN2B, SEMA3A, SF3B1, TRIM10
Column: 41540_2019_90_MOESM4_ESM.xlsx-CRC_GeneSets-Unnamed_886
Caption: of the data, the clusters of co-expression (subsequently referred to as modules, Supplemental Table **2**)  Supplemental Table 2

Genes (9): H1-6, IGFBPL1, LDOC1, PSD4, RGS9, RWDD1, SCN8A, SEMA3C, TRIM14
Column: 41540_2019_90_MOESM4_ESM.xlsx-CRC_GeneSets-Unnamed_887
Caption: of the data, the clusters of co-expression (subsequently referred to as modules, Supplemental Table **2**)  Supplemental Table 2

Genes (8): H2AC15, IGSF5, LEF1, PSENEN, RGS11, RWDD2A, SEMA5A, TRIM15
Column: 41540_2019_90_MOESM4_ESM.xlsx-CRC_GeneSets-Unnamed_888
Caption: of the data, the clusters of co-expression (subsequently referred to as modules, Supplemental Table **2**)  Supplemental Table 2

Genes (9): H2BC13, IGSF9B, PSKH1, RGS14, RSKR, RWDD2B, SCT, SEMA6A, TRIM29
Column: 41540_2019_90_MOESM4_ESM.xlsx-CRC_GeneSets-Unnamed_889
Caption: of the data, the clusters of co-expression (subsequently referred to as modules, Supplemental Table **2**)  Supplemental Table 2

Genes (10): H2BC15, IGSF10, LGALS1, PSMA1, RHAG, RYK, SDC3, SEPHS2, SH2B2, TRIOBP
Column: 41540_2019_90_MOESM4_ESM.xlsx-CRC_GeneSets-Unnamed_890
Caption: of the data, the clusters of co-expression (subsequently referred to as modules, Supplemental Table **2**)  Supplemental Table 2

Genes (9): H3C6, IKZF4, LGI1, PSMC3, RHBG, SAP130, SDR9C7, SERINC3, SHPRH
Column: 41540_2019_90_MOESM4_ESM.xlsx-CRC_GeneSets-Unnamed_891
Caption: of the data, the clusters of co-expression (subsequently referred to as modules, Supplemental Table **2**)  Supplemental Table 2

Genes (9): H3C8, IL1RAPL1, LGI2, PSMC4, RHOV, SAR1A, SERINC5, SIK3, TRNP1
Column: 41540_2019_90_MOESM4_ESM.xlsx-CRC_GeneSets-Unnamed_892
Caption: of the data, the clusters of co-expression (subsequently referred to as modules, Supplemental Table **2**)  Supplemental Table 2

Genes (9): H4C4, IL1RAPL2, LHFPL6, PSMD7, RHPN1, SARNP, SERPINA6, SIN3B, TRPM4
Column: 41540_2019_90_MOESM4_ESM.xlsx-CRC_GeneSets-Unnamed_893
Caption: of the data, the clusters of co-expression (subsequently referred to as modules, Supplemental Table **2**)  Supplemental Table 2

Genes (9): H4C5, IL33R, LHX6, PSMD8, RIBC1, SART3, SEC14L2, SERPINE2, TSPAN1
Column: 41540_2019_90_MOESM4_ESM.xlsx-CRC_GeneSets-Unnamed_894
Caption: of the data, the clusters of co-expression (subsequently referred to as modules, Supplemental Table **2**)  Supplemental Table 2

Genes (10): HLA-DOB, IL9, LIFR, PSMD13, RIBC2, SCAF4, SEMA3D, SERPINF2, SIRT1, TSPAN8
Column: 41540_2019_90_MOESM4_ESM.xlsx-CRC_GeneSets-Unnamed_895
Caption: of the data, the clusters of co-expression (subsequently referred to as modules, Supplemental Table **2**)  Supplemental Table 2

Genes (8): IL10, LIMCH1, RIPPLY2, SCAF11, SEMA3F, SESN1, SIRT4, TSPAN13
Column: 41540_2019_90_MOESM4_ESM.xlsx-CRC_GeneSets-Unnamed_896
Caption: of the data, the clusters of co-expression (subsequently referred to as modules, Supplemental Table **2**)  Supplemental Table 2

Genes (8): HLF, IL11RA, PTDSS2, RND1, SEMA6B, SESN3, SKIL, TSPAN15
Column: 41540_2019_90_MOESM4_ESM.xlsx-CRC_GeneSets-Unnamed_897
Caption: of the data, the clusters of co-expression (subsequently referred to as modules, Supplemental Table **2**)  Supplemental Table 2

Genes (8): HNF1B, IL17A, LIMS2, RNF2, SCARB1, SETD9, SLC4A7, TTC7A
Column: 41540_2019_90_MOESM4_ESM.xlsx-CRC_GeneSets-Unnamed_898
Caption: of the data, the clusters of co-expression (subsequently referred to as modules, Supplemental Table **2**)  Supplemental Table 2

Genes (7): HNRNPCL1, IL17C, PTOV1, RNF25, SCLY, SFXN5, TTC22
Column: 41540_2019_90_MOESM4_ESM.xlsx-CRC_GeneSets-Unnamed_899
Caption: of the data, the clusters of co-expression (subsequently referred to as modules, Supplemental Table **2**)  Supplemental Table 2

Genes (8): HOGA1, IL17RC, PTPA, SCYL2, SERPINA10, SGK2, SLC22A3, TUBAL3
Column: 41540_2019_90_MOESM4_ESM.xlsx-CRC_GeneSets-Unnamed_900
Caption: of the data, the clusters of co-expression (subsequently referred to as modules, Supplemental Table **2**)  Supplemental Table 2

Genes (8): HOMER2, IL19, LONRF2, RNF168, SDHAF3, SFRP5, SH2D4A, SLC22A15
Column: 41540_2019_90_MOESM4_ESM.xlsx-CRC_GeneSets-Unnamed_901
Caption: of the data, the clusters of co-expression (subsequently referred to as modules, Supplemental Table **2**)  Supplemental Table 2

Genes (9): HORMAD1, IL20, LOX, PTRHD1, ROM1, SDHAF4, SH3BGRL2, SLC25A6, UBXN10
Column: 41540_2019_90_MOESM4_ESM.xlsx-CRC_GeneSets-Unnamed_902
Caption: of the data, the clusters of co-expression (subsequently referred to as modules, Supplemental Table **2**)  Supplemental Table 2

Genes (8): IL21, LOXL1, PTS, RPL3L, SDSL, SFTPC, SH3BP4, SLC25A16
Column: 41540_2019_90_MOESM4_ESM.xlsx-CRC_GeneSets-Unnamed_903
Caption: of the data, the clusters of co-expression (subsequently referred to as modules, Supplemental Table **2**)  Supplemental Table 2

Genes (9): HOXC5, IL22, LOXL2, PUS3, SEC23IP, SGCA, SH3RF2, SLC25A21, UFSP2
Column: 41540_2019_90_MOESM4_ESM.xlsx-CRC_GeneSets-Unnamed_904
Caption: of the data, the clusters of co-expression (subsequently referred to as modules, Supplemental Table **2**)  Supplemental Table 2

Genes (8): HOXC9, IL25, MNMIP1, QSER1, RRAD, SEC62, SH3YL1, UGDH
Column: 41540_2019_90_MOESM4_ESM.xlsx-CRC_GeneSets-Unnamed_905
Caption: of the data, the clusters of co-expression (subsequently referred to as modules, Supplemental Table **2**)  Supplemental Table 2

Genes (9): HOXC11, IL36B, LPAR1, QTRT1, SELENOI, SHANK1, SHANK2, SLC25A36, UGT1A3
Column: 41540_2019_90_MOESM4_ESM.xlsx-CRC_GeneSets-Unnamed_906
Caption: of the data, the clusters of co-expression (subsequently referred to as modules, Supplemental Table **2**)  Supplemental Table 2

Genes (9): CCDC80, IL36G, LPAR4, R3HDM4, RS1, SELENOT, SHBG, SHROOM2, SLC25A45
Column: 41540_2019_90_MOESM4_ESM.xlsx-CRC_GeneSets-Unnamed_907
Caption: of the data, the clusters of co-expression (subsequently referred to as modules, Supplemental Table **2**)  Supplemental Table 2

Genes (9): HPS6, IL36RN, LPAR6, RAB1B, SENP1, SHH, SHROOM4, SLC35E1, UGT1A4
Column: 41540_2019_90_MOESM4_ESM.xlsx-CRC_GeneSets-Unnamed_908
Caption: of the data, the clusters of co-expression (subsequently referred to as modules, Supplemental Table **2**)  Supplemental Table 2

Genes (10): HPSE2, IL37, LPL, RAB3D, RSPO1, SENP2, SIAH1, SIGLEC11, SLC35E3, UGT2B4
Column: 41540_2019_90_MOESM4_ESM.xlsx-CRC_GeneSets-Unnamed_909
Caption: of the data, the clusters of co-expression (subsequently referred to as modules, Supplemental Table **2**)  Supplemental Table 2

Genes (10): HPX, INA, LPP, RAB6C, RTN4RL1, SEPHS1, SIK2, SIL1, SLF2, UGT2B7
Column: 41540_2019_90_MOESM4_ESM.xlsx-CRC_GeneSets-Unnamed_910
Caption: of the data, the clusters of co-expression (subsequently referred to as modules, Supplemental Table **2**)  Supplemental Table 2

Genes (7): INHA, LRCH2, RTP5, SIRT5, SKAP1, SLITRK5, UGT2B15
Column: 41540_2019_90_MOESM4_ESM.xlsx-CRC_GeneSets-Unnamed_911
Caption: of the data, the clusters of co-expression (subsequently referred to as modules, Supplemental Table **2**)  Supplemental Table 2

Genes (10): HRC, INHBC, LIX1L, LRIG1, RAB11B, RWDD3, SIX1, SLC1A7, SMN1, UGT2B17
Column: 41540_2019_90_MOESM4_ESM.xlsx-CRC_GeneSets-Unnamed_912
Caption: of the data, the clusters of co-expression (subsequently referred to as modules, Supplemental Table **2**)  Supplemental Table 2

Genes (8): HRCT1, LMCD1, LRP1, RAB17, RYR1, SERBP1, SLC2A8, UGT2B28
Column: 41540_2019_90_MOESM4_ESM.xlsx-CRC_GeneSets-Unnamed_913
Caption: of the data, the clusters of co-expression (subsequently referred to as modules, Supplemental Table **2**)  Supplemental Table 2

Genes (10): HRG, INSL3, LMO2, LRP12, RAB25, S1PR4, SERHL2, SLC1A2, SLC3A1, UNC13B
Column: 41540_2019_90_MOESM4_ESM.xlsx-CRC_GeneSets-Unnamed_914
Caption: of the data, the clusters of co-expression (subsequently referred to as modules, Supplemental Table **2**)  Supplemental Table 2

Genes (9): HRH3, INSL4, LMO3, LRRC7, S100A5, SERP1, SLC4A8, SMARCC2, UPK3A
Column: 41540_2019_90_MOESM4_ESM.xlsx-CRC_GeneSets-Unnamed_915
Caption: of the data, the clusters of co-expression (subsequently referred to as modules, Supplemental Table **2**)  Supplemental Table 2

Genes (9): INSM2, LMO4, LRRC8A, S100A7, SF3B6, SLC2A6, SLC5A6, SMG1, VASP
Column: 41540_2019_90_MOESM4_ESM.xlsx-CRC_GeneSets-Unnamed_916
Caption: of the data, the clusters of co-expression (subsequently referred to as modules, Supplemental Table **2**)  Supplemental Table 2

Genes (10): HS1BP3, IQCF1, LMOD1, LRRC15, RAD23A, S100A7A, SFR1, SLC2A11, SLC6A4, VDR
Column: 41540_2019_90_MOESM4_ESM.xlsx-CRC_GeneSets-Unnamed_917
Caption: of the data, the clusters of co-expression (subsequently referred to as modules, Supplemental Table **2**)  Supplemental Table 2

Genes (10): DRC9, HS3ST4, LRRC17, RANBP3, SAA1, SFT2D1, SLC4A9, SLC6A6, SMIM8, VILL
Column: 41540_2019_90_MOESM4_ESM.xlsx-CRC_GeneSets-Unnamed_918
Caption: of the data, the clusters of co-expression (subsequently referred to as modules, Supplemental Table **2**)  Supplemental Table 2

Genes (10): HS6ST3, IQCH, LRRC32, RANBP10, SAA4, SFXN1, SLC5A11, SLC9A8, SMIM17, VIPR1
Column: 41540_2019_90_MOESM4_ESM.xlsx-CRC_GeneSets-Unnamed_919
Caption: of the data, the clusters of co-expression (subsequently referred to as modules, Supplemental Table **2**)  Supplemental Table 2

Genes (9): HSD3B2, IQSEC3, RANGAP1, SARDH, SFXN2, SLC12A2, SLC6A3, SMIM30, VNN1
Column: 41540_2019_90_MOESM4_ESM.xlsx-CRC_GeneSets-Unnamed_920
Caption: of the data, the clusters of co-expression (subsequently referred to as modules, Supplemental Table **2**)  Supplemental Table 2

Genes (8): HSF2BP, LRRN4CL, RASSF7, SCAMP1, SGO1, SLC13A2, SLC6A11, VSIG1
Column: 41540_2019_90_MOESM4_ESM.xlsx-CRC_GeneSets-Unnamed_921
Caption: of the data, the clusters of co-expression (subsequently referred to as modules, Supplemental Table **2**)  Supplemental Table 2

Genes (8): HSF4, ITIH2, LSAMP, NHERF2, RAVER1, SGO2, SLC13A3, VSIG2
Column: 41540_2019_90_MOESM4_ESM.xlsx-CRC_GeneSets-Unnamed_922
Caption: of the data, the clusters of co-expression (subsequently referred to as modules, Supplemental Table **2**)  Supplemental Table 2

Genes (8): HSF5, ITIH4, LTBP1, SCGB3A1, SHB, SLC12A1, SLC16A9, VWA3B
Column: 41540_2019_90_MOESM4_ESM.xlsx-CRC_GeneSets-Unnamed_923
Caption: of the data, the clusters of co-expression (subsequently referred to as modules, Supplemental Table **2**)  Supplemental Table 2

Genes (8): ITPKC, LTBP2, RBM7, SCN2B, SHCBP1, SLC12A3, SLC19A3, WFDC2
Column: 41540_2019_90_MOESM4_ESM.xlsx-CRC_GeneSets-Unnamed_924
Caption: of the data, the clusters of co-expression (subsequently referred to as modules, Supplemental Table **2**)  Supplemental Table 2

Genes (8): HSPB6, IVL, LTBP3, RBM14, SCN8A, SHMT2, SLC22A5, XBP1
Column: 41540_2019_90_MOESM4_ESM.xlsx-CRC_GeneSets-Unnamed_925
Caption: of the data, the clusters of co-expression (subsequently referred to as modules, Supplemental Table **2**)  Supplemental Table 2

Genes (8): HTN1, JPH3, LUM, RBM33, SHOC2, SLC14A1, SLC25A24, ZBTB7C
Column: 41540_2019_90_MOESM4_ESM.xlsx-CRC_GeneSets-Unnamed_926
Caption: of the data, the clusters of co-expression (subsequently referred to as modules, Supplemental Table **2**)  Supplemental Table 2

Genes (9): HTR1B, KALRN, LURAP1, RBM42, SCT, SHTN1, SLC16A8, SLC25A27, ZC3H12C
Column: 41540_2019_90_MOESM4_ESM.xlsx-CRC_GeneSets-Unnamed_927
Caption: of the data, the clusters of co-expression (subsequently referred to as modules, Supplemental Table **2**)  Supplemental Table 2

Genes (8): HTR1D, LYVE1, RCE1, SDC3, SIAH2, SLC16A11, SLC26A2, ZCRB1
Column: 41540_2019_90_MOESM4_ESM.xlsx-CRC_GeneSets-Unnamed_928
Caption: of the data, the clusters of co-expression (subsequently referred to as modules, Supplemental Table **2**)  Supplemental Table 2

Genes (9): HTR1F, KAZN, LZTS2, RDH13, SDR9C7, SIM2, SLC17A9, SLC26A3, ZDHHC3
Column: 41540_2019_90_MOESM4_ESM.xlsx-CRC_GeneSets-Unnamed_929
Caption: of the data, the clusters of co-expression (subsequently referred to as modules, Supplemental Table **2**)  Supplemental Table 2

Genes (8): HTR2C, KCNA1, MAB21L2, RELA, SINHCAF, SLC18A3, SLC30A1, ZG16B
Column: 41540_2019_90_MOESM4_ESM.xlsx-CRC_GeneSets-Unnamed_930
Caption: of the data, the clusters of co-expression (subsequently referred to as modules, Supplemental Table **2**)  Supplemental Table 2

Genes (8): HTR3A, KCNA2, MACF1, RELB, SKA1, SLC22A6, SLC30A2, ZIC2
Column: 41540_2019_90_MOESM4_ESM.xlsx-CRC_GeneSets-Unnamed_931
Caption: of the data, the clusters of co-expression (subsequently referred to as modules, Supplemental Table **2**)  Supplemental Table 2

Genes (10): HTR3B, KCNA4, MAF, RELL2, SEC14L2, SLC22A7, SLC35A3, SLC4A1AP, SNRNP200, ZIC5
Column: 41540_2019_90_MOESM4_ESM.xlsx-CRC_GeneSets-Unnamed_932
Caption: of the data, the clusters of co-expression (subsequently referred to as modules, Supplemental Table **2**)  Supplemental Table 2

Genes (9): HTR4, KCNB2, MAFB, RETREG2, SEMA3D, SLC22A31, SLC35B3, SLC5A3, ZMYND15
Column: 41540_2019_90_MOESM4_ESM.xlsx-CRC_GeneSets-Unnamed_933
Caption: of the data, the clusters of co-expression (subsequently referred to as modules, Supplemental Table **2**)  Supplemental Table 2

Genes (9): HYDIN, KCNC1, MAGEE1, REX1BD, SEMA3F, SLC24A1, SLC35H1, SLC7A11, ZNF513
Column: 41540_2019_90_MOESM4_ESM.xlsx-CRC_GeneSets-Unnamed_934
Caption: of the data, the clusters of co-expression (subsequently referred to as modules, Supplemental Table **2**)  Supplemental Table 2

Genes (9): KCNC2, LONRF2, MAGEH1, REXO2, SEMA6B, SLC25A41, SLC35F5, SLC8B1, ZNF575
Column: 41540_2019_90_MOESM4_ESM.xlsx-CRC_GeneSets-Unnamed_935
Caption: of the data, the clusters of co-expression (subsequently referred to as modules, Supplemental Table **2**)  Supplemental Table 2

Genes (9): HYPK, KCND1, LOX, MAGEL2, RFWD3, SLC25A42, SLC38A4, SLC9A7, SOAT2
Column: 41540_2019_90_MOESM4_ESM.xlsx-CRC_GeneSets-Unnamed_936
Caption: of the data, the clusters of co-expression (subsequently referred to as modules, Supplemental Table **2**)  Supplemental Table 2

Genes (7): IDI2, KCNE2, LOXL1, RFXANK, SLC15A4, SLC25A47, SLC38A11
Column: 41540_2019_90_MOESM4_ESM.xlsx-CRC_GeneSets-Unnamed_937
Caption: of the data, the clusters of co-expression (subsequently referred to as modules, Supplemental Table **2**)  Supplemental Table 2

Genes (8): KCNG1, LOXL2, RHBDD1, SERPINA10, SLC19A1, SLC26A1, SLC39A2, SOS1
Column: 41540_2019_90_MOESM4_ESM.xlsx-CRC_GeneSets-Unnamed_938
Caption: of the data, the clusters of co-expression (subsequently referred to as modules, Supplemental Table **2**)  Supplemental Table 2

Genes (9): IDO2, KCNG3, MAMDC2, RHBDL1, SFRP5, SLC25A3, SLC26A9, SLC39A5, SOX6
Column: 41540_2019_90_MOESM4_ESM.xlsx-CRC_GeneSets-Unnamed_939
Caption: of the data, the clusters of co-expression (subsequently referred to as modules, Supplemental Table **2**)  Supplemental Table 2

Genes (9): IFI27L1, KCNH7, LPAR1, MAN1C1, RHEBL1, SLC27A5, SLC30A5, SLC40A1, SOX30
Column: 41540_2019_90_MOESM4_ESM.xlsx-CRC_GeneSets-Unnamed_940
Caption: of the data, the clusters of co-expression (subsequently referred to as modules, Supplemental Table **2**)  Supplemental Table 2

Genes (10): IFITM10, KCNIP1, LPAR4, MANBA, RHOD, SFTPC, SLC30A6, SLC38A3, SLC44A1, SP3
Column: 41540_2019_90_MOESM4_ESM.xlsx-CRC_GeneSets-Unnamed_941
Caption: of the data, the clusters of co-expression (subsequently referred to as modules, Supplemental Table **2**)  Supplemental Table 2

Genes (10): IFNA1, KCNIP2, LPAR6, MAOB, RHOG, SGCA, SLC33A1, SLC39A7, SLC44A3, SPATA6
Column: 41540_2019_90_MOESM4_ESM.xlsx-CRC_GeneSets-Unnamed_942
Caption: of the data, the clusters of co-expression (subsequently referred to as modules, Supplemental Table **2**)  Supplemental Table 2

Genes (9): IFNA5, KCNIP4, LPL, MAP1A, MNMIP1, RHOT2, SLC35G1, SLC51B, SLC52A1
Column: 41540_2019_90_MOESM4_ESM.xlsx-CRC_GeneSets-Unnamed_943
Caption: of the data, the clusters of co-expression (subsequently referred to as modules, Supplemental Table **2**)  Supplemental Table 2

Paper: PMC6459838 (part 32 of 35)
